Gene lists read by software from the paper's tables and supplementary files (Rummagene). Names were converted to human gene symbols, whatever the organism studied; row order is not kept.

Genes (11): CTBP2 NANOG EZH2 CTCF REST RAD21 STAT2 SUZ12 PRDM1 SMC3 STAT1
Column: ACEL-18-e12999-s009.xlsx-PGC-OE-UP_2x
Caption: a medium confidence threshold for protein–protein interactions (Szklarczyk et al., 2015; Figure 1f; Table **S3**)  Click here for additional data file

Genes (55): WRNIP1 SMARCC2 GTF2F1 NELFE SAP30 EGR1 GTF2B CEBPD HDAC8 RFX5 PAX5 SP1 NFYB NRF1 PHF8 ETS1 ELF1 E2F6 MAZ MTA3 MYBL2 TAF1 CHD2 HDAC1 FOXP2 BACH1 RBBP5 BHLHE40 SIN3A HMGN3 MXI1 KDM5B JUND ZNF143 POLR2A IRF1 E2F1 BCLAF1 CREB1 CCNT2 POU2F2 PML ZBTB7A MAX CHD1 TAF7 NFYA CEBPB UBTF YY1 TBP ESRRA ATF1 SIX5 KDM5A
Column: ACEL-18-e12999-s009.xlsx-HMDP_positive-Factor
Caption: a medium confidence threshold for protein–protein interactions (Szklarczyk et al., 2015; Figure 1f; Table **S3**)  Click here for additional data file

Genes (19): MAX SRF PAX5 BHLHE40 FOS HNF4G TCF3 BCL11A RUNX3 FOXM1 IKZF1 BATF IRF4 MTA3 SPI1 NFIC EBF1 NFATC1 BCL3
Column: ACEL-18-e12999-s009.xlsx-HMDP_negative-Factor
Caption: a medium confidence threshold for protein–protein interactions (Szklarczyk et al., 2015; Figure 1f; Table **S3**)  Click here for additional data file

Paper: PMC6718593
